Paper: PMC9890139
Gene lists read by software from the paper's tables and supplementary files (Rummagene). Names were converted to human gene symbols, whatever the organism studied; row order is not kept.

Column: mct-21-0903_supplementary_data_suppsd.docx-0-Gene
Caption: Supplementary figures and table  Click here for additional data file
Genes (23): CD44 EZR FABP7 ID4 MBP MYT1L NEUROG2 NFIA NFIB NOTCH1 OLIG2 PAX6 SOX10 SOX2 SOX9 SYP TBP TNC TUBA1A UBC VCAM1 VIM YWHAZ

Column: mct-21-0903_supplementary_data_suppsd.docx-0-Gene_1
Caption: Supplementary figures and table  Click here for additional data file
Genes (22): ALDH1L1 ALDOC AQP4 ATP1B2 BMPR1B CNTFR DIO2 FGFR3 GFAP GJA1 GJB6 GLUL HEPACAM HES5 KCNJ10 LIFR NNAT RANBP3L SLC1A2 SLC1A3 TMSB15A TOP2A
